Paper: PMC4229983
Source: Rummagene, which extracts columns of genes from supplementary tables. Genes are given as human symbols even where the study used another organism, and not in the table's order.

Column: gb-2014-15-6-r80.nxml--Gene
Caption: with pathogenic non-long terminal repeat (LTR) retrotransposon insertion-associated deletions in the human genome (Table **2**)  Known de novo pathogenic retrotransposon insertions associated with deletions ≥ 100 bp in the human genomeHLA-AABCD1SERPINC1LPLCHD7PMM2APCEYA1PDHXBRCA1
Genes (10): ABCD1, APC, BRCA1, CHD7, EYA1, HLA-A, LPL, PDHX, PMM2, SERPINC1
